Paper: PMC12358386
Gene lists read by software from the paper's tables and supplementary files (Rummagene). Names were converted to human gene symbols, whatever the organism studied; row order is not kept.

Column: fped-13-1567095.nxml-Table_1-Gene
Genes (8): CDKL5 SCN1A STXBP1 SCN2A ATN1 HCN2 KCNQ2 ALG13
